Paper: PMC6277665
Source: Rummagene, which extracts columns of genes from supplementary tables. Genes are given as human symbols even where the study used another organism, and not in the table's order.

Column: jcav09p4484.nxml--Target_Gene
Caption: a T100TM Thermal Cycler System (BioRad, USA). The experimental protocol was first gDNA removal (4**2**)  Primer sequences used to amplify target genes by real-time RT-PCRTOP2AReverseNDC80CEP55CDKN3CDK1GAPDH
Genes (6): CEP55, CDKN3, NDC80, GAPDH, TOP2A, CDK1
